Source: Rummagene, which extracts columns of genes from supplementary tables. Genes are given as human symbols even where the study used another organism, and not in the table's order.

Genes (31): ALG13, BCL11A, CERT1, CLCN4, CLTCL1, CUX2, DEAF1, DUSP15, GRIA1, ITPR1, KAT6B, KCNQ3, NCAN, PACS1, PCGF2, PDCD11, PPP2R1A, PPP2R5D, PTPN11, SATB2, SCN2A, SCN8A, SLC35H1, SMAD4, SMARCA2, STXBP1, TBR1, TRIO, TRPM7, TRRAP, ZNF215
Column: nihms879641.nxml--Gene
Caption: a significant enrichment (p = 1.11×10−4, OR = 3.93 [1.76–10.89], two-sided Fisher’s exact test) (**Table 2**)  Rare* clustered missense mutations identified by targeted sequencing (CADD >20)NPACS1PPP2R5DSCN2ADEAF1ALG13GRIA1COL4A3BPSCN8ASATB2PPP2R1APTPN11STXBP1BCL11AKCNQ3TRRAPCLTCL1TRPM7DUSP15SMAD4SLC35C2CLCN4PCGF2KAT6BTRIONCANITPR1CUX2ZNF215SMARCA2TBR1PDCD11TOTAL

Paper: PMC5539915
